Paper: PMC10851853
Gene lists read by software from the paper's tables and supplementary files (Rummagene). Names were converted to human gene symbols, whatever the organism studied; row order is not kept.

Column: zsad279.nxml-Table_3-Gene
Genes (6): CACNA1C, KIRREL3, TSNARE1, KPNA2, GABRA2, ECE2

Column: zsad279_suppl_supplementary_tables_s1-s9_figures_s1-s2.xlsx-Table_S6-Unnamed_19
Genes (15): MEIS1, PMFBP1, TSNARE1, PAX8, ECE2, H2BC5, APOC1, TNRC6A, UXS1, CACNA1C, GABRA2, DTWD2, KIRREL3, GPR101, BARHL2

Column: zsad279_suppl_supplementary_tables_s1-s9_figures_s1-s2.xlsx-Table_S8-Unnamed_10
Genes (8): CACNA1C, MAGEC1, TAS2R50, LCORL, GABRA2, TSNARE1, GPR101, PMFBP1
